Paper: PMC8090770
Gene lists read by software from the paper's tables and supplementary files (Rummagene). Names were converted to human gene symbols, whatever the organism studied; row order is not kept.

Column: HBM-42-2593.nxml--Unnamed_0; HBM-42-2593-s001.docx-1-Number_Percent; HBM-42-2593-s001.docx-2-Number_Percent
Caption: none of the within‐network or between‐network FC values differed significantly (Figure 4 and Table **3**)  Large‐scale network FC comparisons between HCs (n = 85) and MDD patients (n = 40) at baseline (upper) and posttreatment for 8 weeks (lower)BaselineVNSMNDANVANSCNFPNDMNPosttreatment
Genes (5): SLC40A1, SRI, SYNM, TNIP1, VTN
